Paper: PMC11010347
Gene lists read by software from the paper's tables and supplementary files (Rummagene). Names were converted to human gene symbols, whatever the organism studied; row order is not kept.

Column: 12864_2024_10285_MOESM2_ESM.xlsx-Supplementary_Table1_CD14Mono-Unnamed_5
Genes (297): ABLIM1, ACAD11, ADAT3, ADORA2A, AFF3, AGAP3, AHCYL2, ALDOA, ALG11, ANK3, ANKHD1, ANKRD36C, ANXA8, AP2A2, AP3S2, APP, ARF3, ARHGAP19, ARHGAP32, ARL8B, ARMCX5-GPRASP2, ARPC4, ARPC4-TTLL3, ARPIN, ARSG, ASB3, ASPRV1, ATF7, ATP5F1E, ATP9B, B2M, BACH2, BANK1, BCL11B, BCL2, BCL2L2-PABPN1, BICRAL, BIVM-ERCC5, BTG1, C1QTNF3, C8orf44-SGK3, C8orf76, CA5B, CAMK4, CAMKMT, CAMTA1, CARD11, CASP4, CCDC144A, CCND3, CCPG1, CD247, CD302, CD6, CD69, CDC5L, CELF2, CEP295, CEP295NL, CHKB, CHML, CHMP1B, CHMP3, CHTF8, CHURC1, CHURC1-FNTB, CKLF, CNPY3, COL19A1, COX16, CPNE1, CR1, CRK, CSNK1E, CTDP1, CTNND1, CYB5R4, CYRIB, DAB1, DARS1, DGKD, DHFR, DISC1, DNAJC25, DTX2, EDEM2, EEF1A1, EGLN2, EIF4A1, ERI3, ERV3-1, ERVK3-1, ETS1, FASTKD5, FKBP1A, FMC1-LUC7L2, FRMD8, FUT8, GABARAP, GABPB1, GATAD2B, GCOM1, GNB5, GNG7, GOSR2, GPHN, HAUS3, HDGF, HIC2, HLA-F, HMGB1, HMGN2, HNRNPH2, HNRNPUL2, HSP90AB1, HSPA14, HSPE1-MOB4, HTD2, IFITM10, IFNGR2, IKBKG, IL4I1, IMMP2L, INPP4B, IQCJ-SCHIP1, ISY1, ISY1-RAB43, JMJD7, JMJD7-PLA2G4B, KCNE1, KIFAP3, KLF12, KLF9, KXD1, KYAT3, LAPTM5, LEPR, LEPROT, LOC102724594, LOC107986982, LOC124900163, LOC124900172, LOC124900275, LOC124905135, LOC124905331, LOC124906092, LOC124906236, LPCAT1, LRRC37A2, LRRC56, LSM12, LUC7L2, LY75, MAP3K14, MECR, MICOS10, MRPS28, MRPS6, MT-ATP8, MT-CO1, MT-ND2, MT-ND6, MTHFS, MTMR10, MTRF1L, NBDY, NBPF10, NBPF12, NBPF14, NBPF15, NBPF19, NBPF20, NEDD9, NELL2, NHS, NLRP3, NOTCH2NLB, NPC2, NPEPL1, NPHP3, NPIPB3, NR6A1, NUDT3, NUP62, OLA1, OXNAD1, PABPN1, PCED1B, PDCD6, PDE4DIP, PDPK1, PEDS1, PEDS1-UBE2V1, PGAM1, PHF11, PICALM, PILRB, PLCB1, PLEKHG2, PMF1, POLR1C, POU2F1, PPIA, PRKRIP1, RAB10, RAB30, RAB31, RAB4B, RAB5IF, RALGPS2, RBM12, RBM14, RBM14-RBM4, RCC1, RFFL, RHOH, RNASEK, RNF103, RNF135, RNFT1, RORA, RPL17, RPL36A, RPL39, RPL41, RPL6, RPS10, RTEL1, S100A4, SCO2, SDC2, SEC31A, SEL1L3, SENP3, SEPTIN6, SERF2, SETBP1, SETDB2, SFXN5, SKAP1, SLC38A1, SLC39A11, SLCO5A1, SMURF1, SNED1, SNRPN, SP140, SPECC1L, SPOCK2, SPTBN1, SREK1IP1, SRSF4, ST20-MTHFS, STAT4, STIMATE, STK35, STRBP, STX16, SYNE2, SYNJ2BP, SYS1, TBC1D19, TBC1D7, TBC1D7-LOC100130357, TBCEL, TCF20, TCF7, TGIF2, TICAM2, TIMM23B, TMED7, TMEM135, TMX2, TNFSF12-TNFSF13, TNFSF4, TNIK, TPTEP2-CSNK1E, TSC22D4, TSNAX, TVP23C, TXNDC5, UBC, UBE2F, URGCP, VEGFA, ZBED6, ZEB1, ZFP91, ZHX1, ZNF445, ZNF469, ZNF581, ZNF664, ZNF69, ZNF721, ZNF761, ZNG1E

Column: 12864_2024_10285_MOESM3_ESM.xlsx-pipeline_comparison_NK-Unnamed_5
Genes (220): ACAD11, AGAP3, AHCYL2, ALDOA, ALG11, ANKHD1, ANKRD44, ANXA8, AP2A2, AP3S2, ARF3, ARHGAP19, ARHGAP8, ARL8B, ARMCX5-GPRASP2, ARPC4, ARPC4-TTLL3, ARSG, ASB3, ASNS, ASPRV1, ATF7, B2M, BCL2L2-PABPN1, BICRAL, BIVM-ERCC5, BMI1, BMP2K, BTG1, C13orf46, C1QTNF3, C8orf44-SGK3, C8orf76, CA5B, CAMKMT, CAMTA1, CCDC180, CCPG1, CDC50A, CDC5L, CEP295, CHKB, CHMP1B, CHMP3, CHURC1, CHURC1-FNTB, CNPY3, COL19A1, COX16, CPNE1, CSNK1E, CTDP1, CTNND1, CYB5R4, CYP4V2, DAB1, DARS1, DISC1, DNAJC25, EDEM2, EEF1A1, EGLN2, EIF4A1, ERV3-1, ERVK3-1, FASTKD5, FKBP1A, FMC1-LUC7L2, FRMD8, GABPB1, GATAD2B, GCOM1, GOLGA8O, GOSR2, GPHN, HAUS3, HDGF, HFM1, HLA-F, HMGB1, HMGN2, HNRNPH2, HNRNPUL2, HSP90AB1, HSPA14, HSPE1-MOB4, HTD2, IFT80, IKBKG, IMMP2L, IPO11, ISCA1, ISY1, ISY1-RAB43, KLF8, KLF9, KLRC4, KLRC4-KLRK1, KYAT3, LOC102724594, LOC107986982, LOC122539214, LOC124900163, LOC124900165, LOC124900172, LOC124900372, LOC124905135, LOC124905331, LOC124906092, LPCAT1, LRRC37A2, LSM12, LY75, LYZ, MECR, MICOS10, MON1B, MRPS28, MRPS6, MT-ATP8, MT-ND2, MT-ND6, MTMR10, NBDY, NBPF10, NBPF12, NBPF14, NBPF19, NCR1, NEDD9, NPEPL1, NPIPB3, NUDT3, OLA1, PAG1, PDCD6, PDPK1, PEDS1, PEDS1-UBE2V1, PHC1, PHF11, PICALM, PILRB, PLCB1, PLEKHG2, PMF1, POLR1C, POU2F1, PPAN, PRELID3B, PRKRIP1, PRR5, PSMB7, RAB10, RAB4B, RAB5IF, RBAK, RBM12, RBM14, RBM14-RBM4, RBM4, RCC1, RFFL, RNF103, RNF149, RPL17, RPL41, RPL6, RPS10, RTEL1, SENP3, SEPTIN6, SERF2, SETDB2, SLC25A53, SLC39A11, SLC5A3, SLCO5A1, SMURF1, SNRPN, SPECC1L, SPON2, SREK1IP1, SRSF4, ST6GALNAC6, STIMATE, STK35, STX16, SYNJ2BP, SYS1, TARP, TC2N, TCF20, TGIF2, TIMM23B, TMED7, TMEM222, TMEM242, TMX2, TNFSF4, TPD52, TPTEP2-CSNK1E, TRA, TRG, TSC22D4, TSNAX, TSTD3P, TVP23C, UBE2F, VCAN, XNDC1N, ZBED6, ZFP91, ZHX1, ZNF430, ZNF469, ZNF664, ZNF69, ZNF721, ZNF761

Column: 12864_2024_10285_MOESM5_ESM.xlsx-Blad1-Unnamed_2; 12864_2024_10285_MOESM5_ESM.xlsx-Blad1-Unnamed_3
Genes (8): BRD4, ETV2, FLI1, GATA1, IL6, MAU2, NFE2, TAL1
